Paper: PMC4186597
Source: Rummagene, which extracts columns of genes from supplementary tables. Genes are given as human symbols even where the study used another organism, and not in the table's order.

Column: ol-08-05-2291.nxml--Gene
Caption: P=0.0015. The correlations between the expression levels of the analyzed genes are presented in **Table II**  Spearman rank correlation for selected genes in patients with bladder cancerCCND1CCNE1EGFRVEGFMKI67BCL-2BAXBIRC5
Genes (7): EGFR, CCND1, VEGFA, CCNE1, MKI67, BAX, BIRC5
